Gene lists read by software from the paper's tables and supplementary files (Rummagene). Names were converted to human gene symbols, whatever the organism studied; row order is not kept.

Genes (248): CFB, TTR, PEBP1, NPC2, CADM1, MAN1A1, OGN, SERPINC1, LY6H, SIRPB1, MCAM, RPS27A, TXN, HPX, NRXN2, TIMP1, A1BG, LDHA, CALB1, CDH2, GFRA2, C4A, NPTXR, IGFBP6, MEGF8, PIK3IP1, IGSF8, CCDC40, APOA4, BTD, B4GAT1, LTBP4, TCN2, BCAN, LAMP2, C7, SERPINA6, FUCA1, LUM, COL6A1, APOE, SERPIND1, OMG, OMD, NTM, CUTA, NCAM2, LYNX1, FGG, F12, PGLYRP2, ECM2, HPR, IGF2, GRIA4, CST3, C4B, LCAT, CD59, GAPDH, COCH, TGFBI, CLEC3B, NEGR1, NICOL1, C1S, SCG2, FN1, NCAM1, APOD, RBP4, C1RL, LMAN2, KNG1, CADM4, SAA4, PAM, POTEF, ENPP2, PDGFA, NBL1, ITIH2, HP, SCG3, IGLL5, YIPF3, MDH1, RELN, CHGB, C1QC, APLP2, C3, SPP1, ALB, PLG, LRG1, SERPINA3, CPQ, ISLR, NPY, CPE, PRNP, PTPRN2, CADM3, GSN, PTGDS, BASP1, GC, CRTAC1, ALDOA, HBA1, SEZ6L, CLU, SEMA7A, HBB, VGF, AHSG, FGA, PCSK1N, PEBP4, SERPINF2, APOM, COL1A2, LGALS3BP, NRCAM, NCAN, IGFBP7, GALE, CNDP1, SDF4, OPCML, CHI3L1, ORM1, ITIH4, SERPINA1, SERPINF1, AFM, CHL1, FCGBP, IGFBP5, CFH, CNTN1, CTSB, EFEMP1, CD5L, CSF1, C9, PSAP, NPTX1, CCDC126, A2M, C1QB, CDH13, MGP, SERPING1, CD14, SCG5, PLTP, FAM3C, CHGA, CD44, COL1A1, CFI, CD93, CNTN2, APOA1, CALR, ECM1, APOH, NEO1, NFASC, PROS1, LYST, ATP6AP1, C1R, PKM, NRXN1, DKK3, CACNA2D2, IGFBP2, CLSTN1, KRT6B, CTSD, AZGP1, SERPINA7, SEZ6L2, AGRN, CFHR1, AGT, NRXN3, FBLN5, PTPRZ1, C16orf89, ADAM22, PTPRG, FBLN1, TPI1, SHISA5, VTN, PENK, HSPG2, PZP, GPR37, F10, GM2A, TF, NELL2, TIMP2, LDHB, CP, HRG, BPNT2, C2, KLK6, YWHAZ, CACNA2D1, CSF1R, ITIH1, ORM2, C1QTNF3, OAF, SPARCL1, UBB, DAG1, ICOSLG, APOC1, FGB, AMBP, PCOLCE, CTSZ, APOC3, ITM2B, C8B, TNFRSF21, SERPINA4, C1QA, APLP1, B2M, ALDOC, APP, THY1, LSAMP, SERPINA5, TMEM198, MOG, SOD3, F2, TGOLN2
Column: 41598_2020_64461_MOESM2_ESM.xlsx-Table_S2-group_comparison-Unnamed_2
Caption: of 274 proteins were quantified through SWATH-MS proteomics across all samples (see Supplementary Table **S1**)  Supplementary Tables

Genes (6): SPP1, OPCML, CHGB, YWHAZ, CHGA, VGF
Column: 41598_2020_64461_MOESM2_ESM.xlsx-Table_S6-Sequence-Unnamed_3
Caption: of 274 proteins were quantified through SWATH-MS proteomics across all samples (see Supplementary Table **S1**)  Supplementary Tables

Paper: PMC7198522
